Paper: PMC12695638
Gene lists read by software from the paper's tables and supplementary files (Rummagene). Names were converted to human gene symbols, whatever the organism studied; row order is not kept.

Column: 41588_2025_Article_2400.nxml-Table_1-Gene
Genes (22): ACTC1, AMIGO1, ANP32A, CALM1, COPS2, DDX17, EIF4A2, ETF1, KCNN2, MAP2K4, MAT2A, NFKB2, PSMA2, RBBP4, RBBP7, SPIN1, UBE2D3, UBE2H, WARS1, WDR5, XPO1, ZMYND8

Column: 41588_2025_2400_MOESM3_ESM.xlsx-SuppTable07-Supplementary_Table_7_-_Novel_candidates
Genes (456): ABCE1, ABLIM1, ABR, ACOT11, ACTC1, ADCY2, ADRM1, AKAP4, ALAS2, ALCAM, ALPK3, AMIGO1, ANKRD6, ANO3, ANO6, ANP32A, AP2A1, APBA1, APBB2, APLP2, ARF3, ARF6, ARHGAP6, ARID4B, ARIH1, ARIH2, ARL1, ARPP21, ATF2, ATG2A, ATP2B4, ATP2C1, ATP5F1B, BACE1, BCAS1, BRD3, BTG1, BTK, BZW1, C1GALT1C1, C8orf44-SGK3, CACNA1F, CACNG3, CADM1, CALM1, CALM2, CAMK2D, CANX, CAPZA2, CARM1, CBX1, CBX5, CCT3, CCT4, CCT8, CDK12, CDYL, CEBPZOS, CEP70, CFL1, CHCHD4, CHN2, CIROZ, CKAP5, CLASP1, CLASP2, CLINT1, CLSPN, CMIP, CNOT6, CNOT6L, COL1A2, COL3A1, COL5A1, COPS2, CPEB4, CRACDL, CRAMP1, CRY2, CSNK1A1, CSTF3, CTDSPL, CTNNA1, CXXC4, CYBB, CYBC1, CYTH3, DAZL, DCAF1, DCAF5, DCAF7, DDX17, DDX42, DDX46, DENND4B, DHX8, DHX9, DNAJA1, DNAJC2, DNAJC7, DNM2, DNM3, DOK6, DOT1L, DPP8, DPYSL2, DSCAML1, DTNA, DTNB, EFCAB10, EGR3, EIF4A2, EIF5, EIF5B, EIF6, ELAVL2, ELAVL3, ELAVL4, ELMO1, ELOVL6, EML1, EMSY, EPC1, ERN1, ERVH48-1, ERVMER34-1, ESRRG, ETF1, EVI5, EXOSC10, F9, FAM120C, FAM193A, FAM50A, FBXL3, FCGR3A, FIP1L1, FMNL2, FMNL3, FNDC3A, FOXO3B, FRMD4A, FYN, FZD8, G3BP2, G6PD, GATD3, GET3, GFPT1, GFUS, GJB1, GJC1, GLS2, GNA12, GNAI2, GNAL, GSPT1, GTF2IRD1, H2AZ1, H2BC18, HAPSTR1, HCFC2, HDAC2, HDAC5, HDAC7, HDAC9, HDLBP, HLA-G, HNRNPA1, HNRNPC, HSP90AA1, HSP90B1, HSPA5, IGF2BP2, IKZF1, IL21R, ING1, INHBA, INHBE, INO80, INTS6, INTS6L, INTS7, IPO7, IRF4, ITGAV, JADE3, KANSL3, KAT7, KCND2, KCNH7, KCNIP4, KCNJ12, KCNN1, KCNN2, KDM2A, KDM4D, KHSRP, KIF23, KIF5B, KLHL2, KLHL3, KPNA1, KPNA4, KRT1, KRT15, KRT82, KRTAP10-6, L3MBTL1, LHX2, LHX5, LHX6, LILRA2, LILRB4, LLGL2, LRRC8A, LRRFIP1, LSAMP, LUC7L3, MACROH2A1, MAGEA1, MAP2K4, MAP2K6, MAP3K14, MAP4K4, MAPK8, MARCHF6, MAT2A, MATCAP2, MATN2, MGAT3, MGAT4D, MLLT10, MPP3, MPPED2, MRTFB, MTA1, MTREX, MYH4, MYO16, NAA35, NACA, NCOA2, NDST3, NEDD8, NEK6, NEUROD2, NFKB2, NIPA2, NLGN1, NLK, NR2F6, NR3C1, NRG2, NRN1, OLA1, OPCML, OR6C76, OR7C1, OSBP, OTUD5, OXSR1, P2RY10, PABPC3, PABPN1, PAPOLG, PCBP1, PCDHA1, PCF11, PCGF3, PCGF5, PCMT1, PDP1, PIAS4, PIK3C3, PIK3CD, PITPNM3, PLCL2, PLXNA4, PLXNB2, POU3F4, PPAT, PPFIA1, PPM1A, PPP2R2A, PPP2R2C, PPP3CB, PPP3R1, PPP4R3A, PPP4R4, PPP6R2, PRC1, PRG4, PRKAA1, PRKCB, PRKCE, PRKCI, PRMT8, PRPF19, PRPF39, PRPS1L1, PSMA2, PSMC3, PSMD1, PSMD14, PTBP2, PTK2, PTP4A1, PTP4A2, PTPRK, RAB2A, RAB6B, RACK1, RAN, RAP1GAP, RAPGEF1, RBBP4, RBBP7, RBM39, RFX2, RFX3, RNF19B, RNF2, RNF7, ROCK2, RPGR, RPL32, RPL8, RPRD1A, RPS3, RPS8, RPTN, RRM2, RSBN1L, RSRC2, RTF1, SAMD4B, SDCBP, SENP5, SF1, SF3A1, SF3B1, SGIP1, SGK3, SIRAL2, SLAMF6, SLC17A6, SLC17A7, SLC37A3, SLC39A14, SLC41A3, SLC44A2, SLC4A10, SLC4A2, SLC4A7, SLC4A8, SLC6A6, SLC7A3, SLITRK1, SLITRK4, SLMAP, SMARCAD1, SMURF2, SNW1, SNX13, SNX30, SORCS3, SPIN1, SPIRE1, SRF, SRM, SRPRA, SRSF3, SSH1, SSH2, SSTR2, ST7L, STAT3, STX1A, SUPT20H, SV2A, SWT1, SYT14, TAF4, TBC1D15, TBCEL, TBL1X, THPO, TLK1, TLR8, TM6SF1, TMEM145, TMEM164, TMEM239, TMEM8B, TNFAIP1, TNFRSF10B, TNFRSF13C, TNPO1, TNS1, TOM1L2, TOP2B, TRERF1, TRIM9, TRPC4, TTC17, TTC7B, TUBA1C, TUBA3C, TUBB4B, TUT4, TXNDC2, UBA1, UBA2, UBA3, UBAP2L, UBE2D3, UBE2E1, UBE2H, UBE2I, UBE2QL1, UBE2R2, UCHL5, USP12, USP22, USP48, VAV2, VBP1, VMP1, VPS35, VPS35L, VSTM2A, WAPL, WARS1, WDR33, WDR44, WDR5, XNDC1N, XPO1, XPO7, YME1L1, YTHDF2, ZBED4, ZBTB2, ZBTB46, ZFP36L1, ZFX, ZMYM3, ZMYND8, ZNF208, ZNF217, ZNF358, ZNF43, ZNF626, ZNF761, ZNF777

Column: 41588_2025_2400_MOESM3_ESM.xlsx-SuppTable11-Supplementary_Table_11_-_Structural_Analysis
Genes (279): ABCE1, ACTC1, ADCY2, ADRM1, ALAS2, ALCAM, AMIGO1, ANP32A, AP2A1, APBA1, APBB2, ARF3, ARF6, ARID4B, ARIH1, ARIH2, ARL1, ATF2, ATP5F1B, BACE1, BRD3, BTG1, BTK, C1GALT1C1, CACNG3, CALM1, CALM2, CAMK2D, CANX, CAPZA2, CARM1, CBX1, CBX5, CCT3, CCT8, CDK12, CDYL, CFL1, CHCHD4, CLASP1, CLASP2, CNOT6, CNOT6L, COL1A2, COL3A1, COPS2, CRY2, CSNK1A1, CSTF3, CTDSPL, CTNNA1, CXXC4, CYBB, CYTH3, DCAF1, DDX17, DDX42, DDX46, DHX8, DHX9, DNAJA1, DNAJC2, DOK6, DOT1L, DPP8, DSCAML1, DTNB, EGR3, EIF4A2, EIF5, EIF5B, EIF6, ELAVL2, ELAVL3, ELAVL4, ELMO1, ELOVL6, ERN1, ESRRG, ETF1, EXOSC10, F9, FAM50A, FBXL3, FMNL2, FMNL3, FZD8, G6PD, GET3, GFUS, GJB1, GJC1, GLS2, GNA12, GNAI2, GNAL, GSPT1, H2AZ1, HDAC2, HDAC7, HNRNPA1, HSP90AA1, HSP90B1, HSPA5, ING1, INHBA, INHBE, INO80, INTS6, IRF4, JADE3, KAT7, KCND2, KCNH7, KCNIP4, KCNJ12, KCNN2, KDM2A, KDM4D, KIF5B, KLHL2, KLHL3, KPNA1, KPNA4, KRT1, KRT15, KRT82, LHX2, LHX5, LHX6, LILRA2, LILRB4, LRRC8A, LSAMP, LUC7L3, MACROH2A1, MAGEA1, MAGEA11, MAP2K4, MAP2K6, MAP3K14, MAP4K4, MAPK8, MAT2A, MPPED2, MTREX, MYH4, NAA35, NDST3, NEK6, NEUROD2, NFKB2, NLK, NR2F6, NR3C1, OR6C76, OR7C1, OSBP, P2RY10, PABPN1, PAPOLG, PCBP1, PCDHA1, PCGF3, PCGF5, PCMT1, PIAS4, PIK3C3, PIK3CD, PLCL2, PLXNA4, POU3F4, PPAT, PPM1A, PPP2R2A, PPP2R2C, PPP3CB, PPP3R1, PPP4R3A, PRKAA1, PRKCB, PRKCE, PRKCI, PRMT8, PRPF19, PRPF39, PRPS1L1, PSMA2, PSMC3, PSMD1, PSMD14, PTBP2, PTK2, RAB2A, RAB6B, RACK1, RAN, RBBP4, RBBP7, RFX3, RNF2, ROCK2, RPGR, RPL8, RPRD1A, RPS3, RPS8, RRM2, RSBN1L, SF1, SF3A1, SF3B1, SGK3, SLAMF6, SLC17A6, SLC17A7, SLC44A2, SLC4A2, SLC4A8, SLC6A6, SLC7A3, SLITRK1, SLITRK4, SMARCAD1, SMURF2, SNW1, SNX30, SORCS3, SPIN1, SRF, SRM, SRSF3, SSH1, SSTR2, STAT3, STX1A, TAF4, TBC1D15, TBL1X, TLR8, TNFAIP1, TNPO1, TOM1L2, TOP2B, TRPC4, TTC7B, TUBA3C, TUT4, TXNDC2, UBA1, UBA2, UBE2D3, UBE2E1, UBE2H, UBE2I, UBE2QL1, UBE2R2, UCHL5, USP12, USP22, VAV2, VBP1, VPS35, WAPL, WARS1, WDR5, XNDC1N, XPO1, XPO4, YME1L1, ZBTB2, ZBTB46, ZFP36L1, ZFX, ZMYND8, ZNF208, ZNF217, ZNF358, ZNF761
